Source: Rummagene, which extracts columns of genes from supplementary tables. Genes are given as human symbols even where the study used another organism, and not in the table's order.

Genes (113): RBM33, ADGRG6, PLEKHO2, GALE, CCNT1, IFT140, TNFRSF18, KCNAB3, PHC3, CHKA, MUC16, FGF6, HYDIN, TARP, ANKRD42, RANBP9, CASKIN2, KNG1, CCDC7, MAP7D3, ATP6V1B1, SGF29, KEAP1, GAB3, TNS1, YLPM1, MAP4K4, USB1, ZNF804A, ANKAR, PDIA6, ZFAND4, ERICH6B, KIR2DL4, MEAK7, BTN3A3, HGSNAT, LIMK2, USP47, TLCD5, PRSS2, FAM47E, ADSS1, ABCB1, AEBP1, MYO1C, MYO1H, LIFR, HAGHL, AKR1C3, CASS4, ARHGEF40, DNAH8, RECQL5, REV1, RPGR, MRM3, CACNA1H, ZNF527, SLC27A3, PCLO, PCDH9, SPOCK1, PAH, ACAN, TMEM63C, WDR46, ZNF438, DYNC2I1, ERMP1, SGSM3, SLC30A7, SHANK3, CAPN12, SLF1, RYR1, CSRNP1, ZNF646, ABCA9, IGFN1, COL9A1, AGAP2, VPS50, TRANK1, NEK5, DISP3, ARSA, ODR4, ZNF57, TTN, BLTP1, HOATZ, EIF4G1, DLL1, NXF1, TRIM54, SAXO4, SLC9A7, GLIS3, MYH6, IFNA2, CCPG1, TMEM102, SLC67A2, SCN9A, DAG1, ARHGEF10, UBR4, TCTN2, PCDH11Y, IFT74, PHACTR2, PARS2
Column: supplementary_tables.xlsx-Table_S2-Unnamed_2

Genes (59): GPR101, CDKN1A, SDHA, MLH1, TSC2, TP53, MSH6, USP8, CDC73, CDH23, FH, KIT, PTEN, SDHB, GNA11, CACNA1A, SDHD, KCNJ5, PDGFRA, PDE11A, CDKN2B, ARMC5, EGLN1, PDE8B, KLLN, IDH2, GNAS, AIP, MAX, EPAS1, CYP11B2, RET, AP2S1, TSC1, MEN1, PRKAR1A, NRAS, MERTK, AKT1, SDHAF2, SDHC, MSH2, MET, CDKN2C, IDH3B, CLCN2, HRAS, PIK3CA, MDH2, NF1, CDKN1B, CASR, CACNA1H, VHL, CYP11B1, TMEM127, PMS2, BRAF, FGFR1
Column: supplementary_tables.xlsx-Table_S3-Supplementary_Table_S3_List_of_genes_included_in_genetic_screening

Paper: PMC11301417
